Gene lists read by software from the paper's tables and supplementary files (Rummagene). Names were converted to human gene symbols, whatever the organism studied; row order is not kept.

Genes (28): AKT1, AKT2, AKT3, AR, BRAF, CCND1, CCND3, CCNE1, CDK4, CDK6, EGFR, ERBB2, EZH2, FGFR1, FGFR3, IGF1R, JUN, KRAS, MCL1, MDM2, MDM4, MITF, MYC, MYCL, MYCN, NCOA2, NKX2-1, SKP2
Column: emss-62345.nxml--AMPLIFICATIONS
Caption: Annotation of oncogenic/putative oncogenic alterations (Supplementary Information, section 4c; Supplementary Table 2; **Extended Data Table 2**)  Copy number genesTo identify potentially oncogenic events within regions of copy number changes, we intersected the affected genomic segments with genes previously shown to be recurrently amplified/deleted. The ‘Source’ column indicates the literature source of the gene as follows: pan_cancer = The Cancer Genome Atlas (TCGA) Pan-Cancer data set (Zach, 2013), prostate = reports of genes specifically amplified/deleted in prostate cancer (Taylor, 2010 and Barbieri, 2012), cancer_gene_census = Cancer gene census (Futreal, 2004), literature = widely reported in cancer literaturegenePTENCDH1TP53RB1CHD1FOXPA1+RYBPCDKN1BSTK11ARID1ANKX3-1BRCA1BRCA2PDE4DERG

Genes (13): ARID1A, BRCA1, BRCA2, CDH1, CDKN1B, CHD1, ERG, NKX3-1, PDE4D, PTEN, RB1, STK11, TP53
Column: emss-62345.nxml--Unnamed_2

Genes (96): AKT1, ALK, APC, ARID1A, ARID2, ASXL1, ASXL2, ATM, BAP1, BCOR, BRAF, BRCA1, CARD11, CASP8, CCND1, CD79B, CDH1, CDK12, CDK4, CDKN1B, CDKN2A, CEBPA, CHD1, CREBBP, CTCF, CTNNB1, DDX3X, DNMT3A, EGFR, EP300, ERBB2, ERBB3, ERCC2, EZH2, FBXW7, FGFR2, FGFR3, FLT3, FOXA1, GATA3, H3C2, HRAS, HSP90AB1, IDH1, IDH2, KDM5C, KDM6A, KEAP1, KIT, KMT2A, KMT2C, KRAS, MAP2K1, MAP2K4, MAP3K1, MED12, MET, MTOR, MYD88, NCOA2, NCOR1, NF1, NFE2L2, NOTCH1, NPM1, NRAS, PBRM1, PDE4B, PHF6, PIK3CA, PIK3R1, PPM1D, PPP2R1A, PRDM1, PTEN, PTPN11, RAC1, RB1, RUNX1, SETD2, SF3B1, SMAD2, SMAD4, SMARCA4, SMARCB1, SPOP, STK11, TBX3, TET2, TGFBR2, TP53, U2AF1, VHL, WT1, XPO1, ZFHX3
Column: NIHMS62345-supplement-Supp_Tables.xlsx-SuppTable2_-_Driver_genes-genes
Caption: from different anatomic sites in each patient and, in 5 cases, the prostate tumour (**Supplementary Table 1**)

Genes (11): ARID1A, BRCA1, BRCA2, CDH1, CDKN1B, CHD1, NKX3-1, PTEN, RB1, STK11, TP53
Column: emss-62345.pdf-2-Patient_rearrs_validated

Paper: PMC4413032
